Paper: PMC7663776
Gene lists read by software from the paper's tables and supplementary files (Rummagene). Names were converted to human gene symbols, whatever the organism studied; row order is not kept.

Column: ijerph-17-08109.nxml--Household
Caption: one or more family groups that lived in one house. Each household was coded (**Table 1**)  Characteristics of participating households and observations of food practicesA1A2A3B1B2C1C2C3C4C5C6C7C8C9
Genes (8): C2 C3 C4A C5 C6 C7 C9 PLEKHM1
